Paper: PMC6157920
Gene lists read by software from the paper's tables and supplementary files (Rummagene). Names were converted to human gene symbols, whatever the organism studied; row order is not kept.

Column: NIHMS950698-supplement-2.xlsx-Table_4-Supplementary_Table_4_Genes_in_each_cluster_for_heatmap_in_Fig_2d
Genes (506): SRPRA, ECM1, ARL1, SPTY2D1, AGT, FEZ1, TMEM59L, SLC7A6, HSBP1, NR1D1, ACOT7, TUBB2B, UBE4A, ATAD3B, SYT1, ELAVL2, USP33, LRRC40, PFDN4, STMN2, ALDH2, DNM3, CLASP2, ARHGEF12, SUPT6H, P4HB, ZCCHC12, ATP1A3, PAFAH1B3, NSG1, CCKBR, CDH8, GABRA3, BZW2, SLC35F6, DCLK1, NPDC1, HK2, DOP1B, CRMP1, KLHL13, FSTL5, TMEM70, DCAF1, POTEE, NME1-NME2, KLHL23, MOAP1, CLIC1, TCEAL9, SCMH1, DMD, SDE2, SRSF3, PRPF3, CALM2, SPOCK1, CALCRL, ELP1, WDR36, SEC61A1, ATP6V0E2, ZNF445, C1orf216, CCDC184, IFT20, PLPPR4, OGT, SCD5, PPFIA2, SPTAN1, EYA3, PDHX, GNG4, CTNND1, RHOC, PRNP, PES1, CNST, ZKSCAN8, AZI2, SYP, CALCB, TRMT112, STMN1, HSPA1A, CALCA, SMARCAD1, RTN1, NDUFAF3, NSF, KIF21A, SLC30A9, CD63, KRT8, PURA, NUDT7, MFAP4, FABP3, STAU2, BTF3L4, CELSR2, MED8, TRIM2, PALM2AKAP2, BRD2, TRIM36, PTPRS, PRKACB, RPUSD2, GRN, SHTN1, ERC1, NELL1, TUBA1C, TM7SF2, SCN2A, GMPS, HPCAL4, FXYD6, NKRF, TSPAN2, DNAJC3, CDH10, BET1L, DDX6, NUP214, HSPB1, DNAJB1, SERPINI1, CD200, NXF1, UTP20, SRSF6, HPCAL1, MAPK8, KDELR3, SPTLC1, DPYSL3, ZNF695, GOSR2, SEMA3E, UROD, DDX39A, SPON1, UBC, FGF13, RAB3B, DNER, GRIA4, HMGB2, CORO1A, ENO3, PCDH10, SLC25A51, SUPT5H, BLCAP, TNFRSF10D, CDS2, BAG3, CPNE8, CAPG, ACP5, PEBP1, TBCB, MAGED4B, EMC7, SQSTM1, NEFM, GDAP2, GFPT1, NAP1L1, KIFAP3, ZFAND5, MAB21L1, SPG7, SH3BGRL, SERF2, SLC23A2, COL1A1, CGGBP1, PKIA, YIF1A, SLC44A2, FTL, TUBB2A, SCPEP1, AQP3, ACTN1, ADGRL1, PCSK1N, RCN2, P4HA1, RAP1B, DPYSL2, ALCAM, RND3, NCSTN, SEC23IP, SETD7, LRSAM1, PGM3, KLHL15, NDUFC2, STMN3, EXOSC1, SLC8A1, NRG1, PPP2R3C, ADIPOR1, ATP6V1G2, ALG3, SULT4A1, PFN2, CRABP2, SF3A3, CHGA, ELMOD1, RAC3, NCS1, PBX1, AASDHPPT, JMJD6, EPHA3, COPA, SMCR8, JAM3, FSTL1, NPC2, SEMA3C, CD24, KLHL11, HSPH1, DIRAS2, CCDC47, DKK3, SNRPE, CLSTN3, TTC3, LY6H, FNDC3B, PIP4K2B, SNCG, TOMM20, PPP1R15A, NR2C2, DCTN1, CALM3, ZNF260, EEF1G, NHLH2, GLUL, TUBB4A, BEX3, IGF2BP1, ATRX, PRRC2C, ABCF1, UBQLN1, DDX17, EPHB1, CDK5RAP3, RAB10, MMS19, DOK4, LSAMP, SRCAP, ACLY, HM13, SRA1, SERPINH1, PCSK1, YWHAB, GAPDH, DNAH3, SRP54, SLC35A2, SLC3A2, AVL9, TNC, LAS1L, TUBB3, P2RX3, SNX14, HSPB8, M6PR, UBB, EIF3M, NAP1L3, TPPP3, RAP1GDS1, PPP1R11, MAB21L2, JUP, GPRC5C, PER1, APC, DLG4, DDIT3, LRRC59, CBX3, MARCKS, TMX2, PLTP, SIKE1, GOLGA5, TMEFF1, DSTN, ATM, NEU1, DLK1, PRRC1, PGM2L1, PCDHA4, TUBA1A, KIF3C, UGP2, ABCA7, DCX, NLGN4X, ANXA5, QRICH1, NUDT11, DZIP3, MARCKSL1, YWHAG, EMG1, TIMP1, UBE2E3, TPD52L1, SREBF2, HNRNPH3, VAT1L, NEFL, TRO, UBA52, SON, PLEC, ATP6V1A, PIK3R3, TMEFF2, AP5Z1, WTAP, MAPK10, SIX1, RECQL, ANK2, HSPA5, DGKB, PPP1R3C, CXCR4, SEC24C, B3GALT2, CRIP2, SLC31A1, ZFP90, TIMP4, SH3GL2, UBXN2B, PLPPR2, SRPRB, STK17B, GNG2, BNIP3, CORO7, DDAH1, SYT13, SNCA, ATL1, RPAP3, PTBP2, LMO3, MYO5A, GNL2, SLC66A1, TXNL4B, USP36, SELENOW, SPARC, AHNAK, CALU, P4HA2, PAK5, PAFAH1B2, C11orf24, ZBED1, MOSPD1, HBP1, CTNNA2, KIF2A, MYBBP1A, SLC20A1, GARNL3, NOLC1, EYA1, PRELID1, CDO1, GOLT1B, GAP43, GNPDA1, APBB1, NIPSNAP3A, DAD1, BMS1, FKBP3, TANC2, HERPUD2, COPB2, DPP9, CRYAB, NRAS, GPM6A, ICA1L, NARS1, FLNC, SH3BGR, SLC16A14, EFR3B, KIF3A, PAPSS1, SEC31A, CXADR, YIPF5, GPS1, NOL4L, CLU, INA, SH3BGRL3, RPL39, DSP, TMX1, TOX4, SMIM18, RPL21, SERP1, POTEM, PHACTR3, MGAT5, ASTN1, RIMKLB, ZNF770, HSPA1B, CHRDL1, HSD11B1L, ISL1, TUBB, PCDH17, GDF15, ATP9A, BRINP3, NOL6, GNG5, GANAB, RNMT, ZNF148, PMEL, FBXW11, GNAI1, EIF2B2, RCHY1, YES1, TMEM120B, B2M, CTSL, POLR2A, ARF4, NEUROG2, DCAF13, DNHD1, CAPN1, CALB1, B3GALNT1, PLXNA4, PLIN2, ITFG1, IGFBP5, HSPA6, TSC22D1, USP5, GSTA4, TMEM35A, MAPT, SEMA3D, TMSB15A, DOLK, SUMO3, KIAA0513, REEP1, RTCB, CHPF, CA10, FLRT3, NGDN, ANK3, KLHL22, ATP2B1, KAT7, NCALD, SNX2, GBF1, TCF4, PCDH9, ATL3, PPA2, KDELR2, SRP68

Column: NIHMS950698-supplement-2.xlsx-Table_5-Supplementary_Table_5_Genes_in_each_cluster_for_heatmap_in_Fig_3c
Genes (1602): EPPK1, OVCA2, PAX3, TARBP1, ANKRD44, DMXL2, TMEFF1, EFNA5, PDLIM3, PRMT9, AK5, TRAPPC2L, EIF4E3, SOCS4, SYVN1, TAF1B, DDX17, NDUFB8, PPP6R3, PCDH1, TTC14, CD9, ITCH, HSD17B10, FLNB, DYSF, PLEKHA5, CDK5, IGF2BP1, CBLB, EYS, PEDS1-UBE2V1, RPL35, SEC23IP, SEMA6D, AKAP9, VEGFB, ABCD2, CD46, TMSB10, NIPBL, SAP18, UFD1, ST3GAL1, PHGDH, HINT1, ZFP37, EXOC6B, POLR2F, PLEC, CDHR1, SERPINB6, MYDGF, TET1, DUSP6, PCDHA10, UBL5, TMEM212, QKI, CTDSPL2, SEMA5A, CDK4, ANK3, SENP6, RPL34, SDHB, COX6C, RPL29, SMC6, RGS17, MTHFS, ZNF664, SS18, STYK1, MTHFD2, COMMD6, MBNL2, CRIM1, PNRC2, ZNF525, OPA1, HS3ST2, MIER2, MRPS34, ZNF253, CACNA1E, TMEM14A, MRPL52, UQCRH, DNMT3B, ZNF345, ZNF248, POC1B, ZUP1, RALGPS1, ZNF587, SLC4A5, CSMD1, ZNF611, PANX1, PTPN12, SCAF11, ZNF440, REX1BD, GNAZ, SEC11C, RPSA, ADCY7, PRPF31, ROBO1, TMED3, AIP, LRBA, CKB, B4GALT2, FLRT2, CYB561, MAB21L3, RPLP1, ZNF624, RFX3, ZNF460, ARB2A, COX17, CSRP1, RPL37A, ZNF436, OCIAD2, COX14, SEMA3D, DALRD3, SMC3, ADGRB3, ECSIT, SELENOW, RIF1, CDC37L1, COPS7A, ZNF555, ARHGEF11, ZNF836, ALG6, RCHY1, NAA35, TUT4, NDUFB11, ZNF281, ZNF737, WARS1, CALY, EBF2, ASH1L, ADNP2, FAM117B, CAPNS1, EPHB1, CCDC90B, ANAPC4, BNIP2, ARHGDIG, ZMYM2, ZNF429, MRPL24, KATNIP, RBP4, SFXN4, MAPK8, U2SURP, AFDN, GOLGA4, SULF2, PDK1, ECEL1, ARHGAP21, TIMM17B, PJA2, ALK, VPS13A, ELOB, TRIM67, NDUFS6, POLI, MTMR3, DNM1L, HLA-DPA1, METTL26, REV3L, IKZF4, DHCR24, NBN, REXO2, TTC17, FOXP2, UQCC2, NCOA3, GLCE, GPR26, NDUFA7, CACNG3, C2orf68, PBDC1, MANEAL, AHI1, BMS1, TIMM8B, RPS17, CPNE8, FBXO30, NMB, NME3, PARP11, ZNF546, TRMT112, RPS6KC1, PIK3R3, ATP6V1C1, C21orf91, PDXP, DOCK7, SLC3A2, ZNF407, UBQLN1, RGS4, NDUFB9, ZNF33A, IGDCC3, ATF3, SAT2, ZNF652, AP2S1, VCPIP1, COX7B, RGS5, GRIP1, ESCO1, POLR2G, CCNL2, MAGEL2, SORBS2, HERPUD1, MRPL20, ACAP3, TNRC6A, SRGAP1, ADSL, CCDC112, PPP2R3A, SRSF3, GNPTG, LRRC40, KMT5B, ZNF780B, HAUS6, RGPD2, COX6A1, SESN2, ARFIP1, VPS13B, ADNP, HBEGF, MEA1, IGFBP4, CYB5A, RNASEK, MIF, PDLIM1, NECAB1, CREBZF, STARD9, SLC16A14, MGA, DNPH1, PLGLB1, EFHC1, HLA-B, GET1, XPA, SSR4, TOMM6, RHOC, COPS9, FABP3, SECISBP2, SMAD9, ADAM11, RAD23A, SF3B5, PPP1R12B, TMEM141, HIKESHI, LRRC4C, UGT8, MXRA7, CSRNP2, PIGN, HERC3, TIMP2, CYRIA, RUNDC3A, ABHD17C, ODF2L, CPE, GRIK1, KAT7, HIF1A, TP53INP1, ASXL3, ZNF32, MIEN1, CHRDL1, IFT81, TNRC6B, CDH6, BRMS1, NUDT16L1, MID1, MVK, GINM1, SLITRK1, KLHL8, RNF220, UQCR11, ZNF404, ZNF28, MDP1, CCDC107, CMBL, NUMA1, TTF1, SNRPG, UBA6, ANKRD52, ENC1, USP1, CD81, LPCAT1, SPC25, ZNF148, ERV3-1, UNC119, KLHDC8B, PCLO, STK24, CCND2, RICTOR, TK2, FASTKD1, CBLN1, MDM4, RYR1, ADA2, SPEN, NEMF, CCDC74A, VOPP1, CPSF6, SELENOM, ANKRD36, ZKSCAN7, SLC25A33, MYO16, USP48, SMCHD1, ZNF433, DNAJC16, SV2C, TRUB2, MRPL33, RPS3A, NKTR, GNG10, CD163L1, CCDC14, PCDH7, GPR50, HES6, FDFT1, RPS10, CDS2, HERC4, PSME1, PCBP2, ZNF85, DNAJC19, RPS19, NDUFB4, RPS8, RASL11B, TPPP3, NDUFA12, ZMYM5, BOLA3, RPL41, RASAL2, DENND4A, LTV1, ROMO1, MRPL14, SLC22A17, ZDHHC17, XKR9, UGGT2, PTK2, CTNNA2, PROX1, ATRAID, UBR5, ZNF638, RBBP5, RPL26L1, BCAS2, ACAP2, POU6F2, ELAPOR2, GLRX, FAM216A, TRAPPC5, NR1H2, MRPL51, AGBL4, SLC1A6, MTR, NSMCE4A, RAB3IP, CASD1, USP24, LAMTOR4, CDC42BPA, NIT2, ATP5PO, ERCC6L2, YEATS2, RPL18A, SHISA9, CHAC1, COX6B1, NUTF2, PDRG1, SMIM26, ZNF791, DOP1A, UBE2T, RAD17, MAP2K2, MXD1, PRPF39, PILRB, USP15, NFXL1, BLVRB, PKIG, PMEL, KLHL13, SNX10, KAT6A, ERCC6L, TIMM13, DHX40, LAMTOR2, TRAM1, NBL1, CACUL1, ATF4, MTMR6, RALGAPA2, DST, NRSN1, EMC6, MET, SUCLA2, ANXA6, CPEB4, PSME2, PIGW, DBI, XBP1, RPS5, HPCAL1, RC3H2, PLCG1, EPS8L1, DUSP26, TRAPPC3, AMMECR1, MSH2, CCDC88A, SERPINE2, ARID4B, SCG2, JAK1, ZNF33B, A2M, ZNF808, SLC1A2, RBIS, PCDHB13, QSER1, CCDC91, SLC45A1, NRP2, TSTD1, ERP44, HSPH1, BDP1, HTT, KPNA5, NDST1, NOL4, ZNF211, AK9, NHP2, ITSN1, GGH, ZNF518A, UBLCP1, PAPPA, PTOV1, PUS7L, ZNF3, SMN1, LYST, HMGN1, WDR75, ETAA1, RPL32, PIK3CB, SESN3, TMEM254, ANKRD12, SPARC, TMC3, CMC2, GTF2I, DLGAP3, FHIP1B, MRPL36, TAGLN2, ZNF75D, OPHN1, CSGALNACT2, PPIG, FABP5, CDC50B, CCDC167, PPP2R2C, RERE, MDN1, UGP2, GPBP1L1, G3BP2, USP47, HIPK3, TMEM117, WDR1, PCDHGB4, ZNF280B, DGCR6L, ZNF443, DSP, FSIP2, MYO6, SEMA3E, ZNF484, CFAP97, MYEF2, ATP5MC1, CNOT1, LSM3, PIBF1, CPD, USO1, DENND6A, HACE1, ZFP62, LHX9, ANKRD50, ABTB3, PPP1R12A, HRAS, ATP5MJ, SHLD2, ESF1, ARRDC3, RPL17, CEP70, TP53I13, TSTD2, PSMB6, MAGI1, TCERG1, ZNF711, H2BC12, CCNT2, UQCR10, CWC22, RPL23A, JMJD1C, PKN2, NDUFS5, UPF1, OST4, SLC18B1, SLC67A1, RPS27, MRPS24, CHD2, CHRNB4, RHOT1, POLR2J, ME1, LSM6, SUPT4H1, RND3, ARRDC4, FBXO11, HOOK3, TMEM97, SPECC1, NUDT14, ZNF91, SPPL3, H4C3, KTN1, VPS13C, SLC5A7, PLOD1, RBFOX1, CHD9, EVI2A, CRABP2, SCNM1, TXN, BAZ2B, CCNJ, PAPOLA, RPL12, PET100, GABRB2, TEAD1, KCNH7, RNF185, TBCK, LIG4, HAX1, MACF1, RESF1, MRPS21, S100A13, BEX5, ITGA9, ATRX, PDE4C, EMG1, RPL11, CD320, RPS15A, NEUROD1, C1orf122, TIAM1, THOC2, MTPAP, MPC1, TRAPPC11, ZNF529, YME1L1, RETREG1, DLC1, EIF3B, FLNA, PTPRH, BBIP1, SETD7, PCDHB4, NLN, CCDC82, IGFBP5, TMA7, ZNF112, DSC2, PCYT2, HSPA4L, TTBK2, ZNF12, CSMD3, CAPN7, CSK, CEP290, ZNF493, RIPOR1, DPP8, MED23, DCXR, CACNA2D1, MRPS12, ZNF470, TENM4, BBX, ZNF282, NOMO3, ONECUT1, GPM6A, MGRN1, NDUFB2, NDUFAB1, PXMP2, PAN2, GPC5, RPL35A, TMEM14B, LSM7, SLC25A1, ZNF350, MRPS11, NCAN, C2CD5, AUP1, KCNN3, EMC2, ZFAND2A, PPP4R3B, KLHL28, VILL, MRTO4, PDS5B, ZBTB41, LMO3, MRPL55, CIAO2B, HSD17B7, GOLGA6L9, MGMT, NKAIN3, DDHD1, PPP1R9A, UPF3B, NME2, CKAP2, RRAGC, PRPF19, DCUN1D4, PDZRN3, PDE4B, ZNF880, MRPL13, CISD1, POLR2H, ZNF254, PIK3C2A, HTR3A, COXFA4, SELENOH, BLTP3B, POLR2I, ISLR2, NDUFA13, SYNPR, KCNIP4, PTPRS, FAT3, KDM5C, SDHD, RPS26, ZNF790, ZNF471, LSS, MYL12B, STEAP3, TOPORS, CEP295, FAR1, ZNF26, ZNF268, CNTN1, GRIA2, DMD, KAT6B, ARFGEF1, ZFP30, VCAM1, SELENOK, RBBP6, PLXNA4, SLC4A7, ABCC8, ITGAE, MUC20, RAC3, REM2, RPS12, MGST3, EPB41L1, SOD1, NOP10, HAUS3, DCAF17, THSD7B, SNX17, UHRF2, EIF3K, ZNF654, PSAT1, ENPP2, B2M, DBNDD2, SVBP, LRRN3, NPC2, RPS27L, TPBG, ATF7IP, GOT1, KALRN, PCSK1, TTN, ETV1, XRN1, TMEM126A, ISCU, SRGAP2, ANXA2, KRT8, UBL7, SEMA3C, HDAC9, SLC25A29, CHD7, CAND1, SNRPE, AURKAIP1, SCRG1, ZNF121, AMOT, BAIAP3, PCDH11X, TASOR2, CRACD, NDUFS3, USP6, MCAT, THY1, SKIDA1, RPS11, SLC23A2, EIF4EBP1, RIOX2, ZDHHC20, PHTF2, MZT2B, IFI16, DIP2A, CLU, CKMT1A, SDHAF1, ZEB1, ATP5ME, SRC, EP400, TRIM32, BLOC1S1, MIOS, PHF3, ZNF124, MSN, IFIT2, AMOTL1, INO80D, NDUFAF2, UBN2, ZNHIT1, LRRC7, RANBP17, FAM135A, SENP7, OPRK1, GPRIN1, NR2C1, GPATCH2L, RAB30, GALNT14, SHC3, EPCAM, TMF1, RPS16, DLG4, TMX3, PRDX4, MYL6, TIMP3, TMEM196, RPL27, ATP5MF, RANBP6, RPS19BP1, DCUN1D1, TERF1, RPL36, PRP4K, TASOR, PNISR, ECI1, EBP, EPHA3, RBPJ, RPL39, SLC8A1, RPS21, TOGARAM1, DCC, MVD, KRIT1, DISP3, SHMT2, ATR, ETV5, RHOB, RPS14, HECTD1, HCFC2, WDR7, ATAD2B, P4HA1, UBXN7, RPL18, SFXN5, SOCS6, C2orf69, KDM3A, GPI, MED31, ZNF385D, SLF2, NEUROG2, BOK, LEPR, ANAPC11, MRPL34, SETD2, N4BP2L2, NFIB, DENND1B, PAPOLG, ZNF780A, CIAO2A, NDUFB1, ZNF354A, TIA1, SLC30A7, LIN7B, PHF6, PTPRR, BUD23, DGUOK, NOL3, TRAPPC13, PRICKLE2, RPL37, NDUFS8, ZNF644, NAA38, NIM1K, OGA, SLCO1A2, CCSER2, FAM120A, MDGA1, ARHGEF2, RPL23, RPL8, RPS7, IFT80, PITX2, HERC2, RASGEF1B, GABARAP, SPIN2B, ANKRD36B, GPR18, NFYB, CNTN5, ZNF549, SLC1A5, CALB1, PSMD8, RFX7, PCDHGB7, GPX1, SIN3A, ZSCAN2, KDM5A, BTBD8, CISD2, ACYP1, TSSC4, POMK, BMPER, RPL28, MRPL21, AHNAK, ZNF704, INTS8, ZNF608, ZSWIM7, LYRM4, CBS, KRTCAP2, POLE4, SIVA1, RAB33A, NPRL2, PCNX4, TEX264, RPS28, ZNF813, NGB, CST3, ERG28, COX7C, ARHGAP28, PRR14L, ATM, NXT1, CLOCK, ZNF160, ATP2B4, ZBTB20, UBC, SELENON, CTSL, PPIL4, DDT, DGKB, ZFP1, CEP350, HAGHL, PSMA7, COA6, TSLIG1, BCAS3, FER, RARB, CENPV, BCS1L, ATP8A1, KLHL4, TAF2, AGT, SLC7A3, MKX, RHEBL1, EEF1B2, METAP1, AGO1, TOP2B, EXOSC8, ARHGAP12, ACAT2, WDR74, MSRB1, MRPL41, NTMT1, PPA2, CSMD2, SRSF6, SCAPER, ZNF468, DNTTIP2, RPL21, MTHFR, NIN, WDR17, BNC2, SPIN4, RPS6, DCLRE1C, ZNF226, GSTP1, SLC16A3, ZGRF1, HADH, QDPR, GET3, PCDH9, IDI1, RSKR, POLR3GL, BBLN, PRTG, LHFPL6, PCDHA9, MICOS10, KIAA0513, UBE2W, COX5B, PHIP, L2HGDH, NEK1, TMEM132A, RHOQ, LEO1, CELSR2, EXOC5, LCORL, MRPL12, FMNL3, ZFC3H1, BCL2L11, SVEP1, TMSB4X, TNRC6C, H2AC25, RBBP9, FNBP4, UBAC1, YARS1, ALMS1, ZNF37A, CRIP2, RPL38, ZMYM4, COX8A, MRPL54, ADAM10, PGRMC2, ARHGAP24, GRM8, ZNF765, TMEM163, TMPPE, ZNF844, ZNF701, MATN2, UROD, MTERF2, NME1, TMEM130, RNF7, ITPRID2, ZNF10, THBS4, POLR2J2, UBE2D1, IFI27L2, ZNF800, VSNL1, PTPRG, MYT1L, B3GNT5, USP34, RPL27A, NOS1AP, ZNF43, CNTNAP5, RPS29, ARID4A, NTNG1, CLIC1, GAMT, WSB1, CYSTM1, BAD, AKAP13, TTC9, MMD2, GPC2, LSM10, BRWD3, ETNK1, SPON1, RPL30, MYO1B, RALGAPB, MDK, RPL10A, ELAVL2, NDUFS7, SST, LRP6, HK2, RPS24, TBC1D32, ZNF497, PTCD3, NUDT5, ZNF93, SLC35B1, FOCAD, TMEM164, DDIT3, BLTP1, RPL7A, SUMF2, C12orf57, ZNF84, SANBR, TRPM7, PXDN, TBC1D3B, PDCD6IP, TXNIP, ZNF382, RPL31, WDR33, RPS18, KLF6, PDE1A, FDPS, NEUROD4, ADAP1, SLIT2, ANO6, LPP, DDC, PALM2AKAP2, FRAS1, CDK6, KLHL1, INSIG1, CNOT10, RPL9, ABCA5, ZNF180, GPRASP1, DMTF1, UBE2Q1, MGAT3, NCOR1, CNRIP1, LAPTM4B, DYNLT2B, SEC24B, IFT25, SDK1, CCNF, CEP192, NBPF14, COX7A2, RBM33, SOAT1, ZNF287, UBA52, PIAS1, CHD5, DOCK10, ADSS2, RNF181, ITGB1, PABIR2, PCDHB3, HDHD2, ZNF841, GOLGA8B, SMARCAD1, SLIRP, CEP85L, H2BC21, TPT1, ASTN2, RORA, DACT3, CEP78, AVL9, OGT, TRIM36, MBIP, SEMA6A, ARID2, TBC1D3F, KDM4C, HDDC2, NDUFS4, GPX3, UCP2, CPLANE1, CLASP1, PHF20, PFKFB3, PLXNA2, TMSB15A, SPATS2L, GREB1L, SEMA4D, ZNF616, FKBP15, NAXE, KIF2A, SAMTOR, ZNF669, PFDN5, SRGAP2C, NDUFB6, FYRD1, ATOSA, LRRTM2, C19orf53, UNC80, SRRM2, CCSER1, ATF5, MBD5, PDK3, PIEZO2, ZNF83, OBI1, ZNF415, ZBTB11, TRAPPC1, ZNF771, ARL15, GPR85, SCD, RPS20, ABCC9, NDUFA1, BCL6, PLXNC1, ECT2, DZIP3, ST18, COMT, ZNF334, CACNA1C, NHLRC2, CUL1, PTS, ZNF17, ANKRD39, RIMKLB, RPGRIP1L, FMC1-LUC7L2, SMIM29, GCHFR, ADAMTS20, GCH1, ST8SIA1, LIN28B, TRIP11, TRPT1, UTRN, ARHGEF12, CASP8AP2, COA3, ANOS1, MRPL27, SPHKAP, NUCB2, PLP1, FNDC10, SPRY4, MAOA, EHBP1, HS3ST1, ORC4, MKLN1, VCAN, SLIT3, PHYHIPL, C8orf76, NYAP2, ZEB2, NOSIP, EBF3, ANXA5, ABCD3, GPRIN3, PTN, ZNF770, PPM1L, ALKBH7, MAPK7, ZFHX3, CARMIL3, NDUFA2, CHD1, NLGN1, UXT, RFC1, CLK1, WLS, PCF11, FEM1C, GPX4, GCAT, PAM16, TRIB3, KLHL11, FAU, NSDHL, PTPRD, LRATD1, MICOS13, FIS1, WDR82, GPATCH8, SNX7, PCED1A, ATP5F1E, PIN1, SLITRK4, NTHL1, PCDHB15, RPL24, RIMS2, BASP1, ZNF141, TMCC3, C1QBP, NOVA1, ROCK1, PCDHB2, LY6H, PRADC1, RXRG, NDUFA11, GSTO1, FXR1, PYROXD1, RAMP1, PCM1, ATP5MK, ERLEC1, CDK17, DENND4C, RELN, SQLE, RC3H1, ZNF618, BACH2, RPS3, CDH7, PEMT, RPS6KB1, SETBP1, DGCR6, DIP2C, GUCY1A2, NEGR1, TMEM208, HEBP2, RPAIN, SH3BP5, CTBP1, GOLGB1, RPLP2, ZNF571, HELZ, ATP6V1G1, NTS, LYPLAL1, RNF157, BORCS8, SLC22A4, SIM1, PMP22, CHRM3, ZNF441, ZNF14, MED30, AP1G1, NOP16, NICOL1, SNRNP25, ASCC3, ILRUN, ALDOC, GNPDA1, NCAPG, ZNF655, ID2, ZNF708, CARS1, PSMG3, DOCK4, COMTD1, NF1, VPS13D, RPL26, GOLGA8A, GNL3, RPL13A, THOC6, FGD4, FAM229B, ZKSCAN1, EDEM3, CACNG4, HENMT1, PPP2R1B, SYT13, ROBO2, KDM5B, KLHL29, TXNL4A, NELFE, CMTM3, PXK, ARL16, UCHL5, UQCRQ, CLIP1, CRYL1, COX7A2L, MACIR, KLHL24, PC, PSMD9, SLC17A6, AGO4, RSF1, BTG2, NDST4, ASS1, BOD1L1, DHCR7, ZKSCAN8, PHPT1, MTCL3, BUD31, MLX, GMPS, RBM41, ZSCAN29, KLF10, STX1B, RPS2, SHC4, TRAM1L1, MAP4K5, ABCA1, ADISSP, KIF5A, NAA10, DLL3, ZNF260, PRELID1, SNRPD2, FBN3, LGI2, SHPRH, PGAP1, CWC27, RNF167, PLA2G4B, ZNF700, HTATSF1, GMFB, SUCO, PTRHD1, CSTB, GPCPD1, HLA-C, TOMM7, NAV2, PSMB10, PTPRT, LUC7L3, NINL, RPS9, PSMB8, EEF1A2, RPS15, SKIL, BIRC2, HYCC2, PCMTD1, MMP24, DMXL1, KMT2C, STXBP5L, ZNF772, SRP19, DLG1, SYT17, SC5D, TFAP2A, ZFTA, ZFYVE16, SWT1, TBC1D15, EYA1, IFI6, PAK2, SRSF1, BTRC, ATOX1, FAM171B, METTL14, ENDOG, KCNQ2, PHLDB1, ONECUT2, QPCT, MARCHF7, EFR3B, ST6GAL2, SYN3, PNN, LY6E, NDUFB7, RPL19, MTLN, RBM12B, UBA5
